Paper: PMC3088011
Gene lists read by software from the paper's tables and supplementary files (Rummagene). Names were converted to human gene symbols, whatever the organism studied; row order is not kept.

Column: v1.xml-Table_I-Gene
Genes (56): FLNB LBR GJA1 EBP PORCN CDKN1C INPP5E TBX3 HOXA13 FLNA GDF5 TWIST1 SC5D DLL3 NPHP3 COL2A1 FGFR3 GPC3 ROR2 TFAP2A CD96 DHCR7 SETBP1 MIPOL1 GLI2 ZBTB16 FGFR2 FBLN1 HOXD13 HYLS1 CILK1 DHODH MKKS PTCH1 SOX9 SALL1 GLI3 PITX1 ALX3 SALL4 TBX5 DYNC2H1 RAB23 EVC PTH1R TFAP2B EFNB1 WNT10A PHF8 BMP4 CANT1 PROM1 NBN RECQL4 WNT7A NSD1

Column: v1.xml-Table_II-Gene
Genes (13): WNT7A CD96 GLI3 FLNB FGFR2 RPGRIP1L MKKS EVC FBLN1 ROR2 GDF5 DYNC2H1 INPP5B
